Paper: PMC3570300
Source: Rummagene, which extracts columns of genes from supplementary tables. Genes are given as human symbols even where the study used another organism, and not in the table's order.

Column: 1471-2091-13-25-S1.xls-Component-Category_Report-Unnamed_1
Caption: proteins were detected, and 2698 (94.57%) proteins could be quantified. Of these 2698 protein, **1**  Additional file 1Table S1. Gene Ontology analysis  Click here for file
Genes (340): AATF, ABCB6, ABCG2, ACAT1, ACLY, ACO2, ADI1, ADNP, AGPAT3, AHNAK, AHNAK2, AHSA1, AKR1B1, AKR1B10, AKR1C1, AKR1C2, AKR1C3, ALDH2, ALDH7A1, ALDH9A1, ALPG, ALPI, ALPP, ALYREF, ANXA6, APLP2, ARHGEF7, ASNS, ATP5F1A, ATP5F1B, ATP5PB, ATXN10, ATXN2L, BAG3, BLVRB, BST2, CALD1, CAPG, CARMIL1, CAST, CAT, CAVIN1, CCAR2, CD2AP, CD59, CDC5L, CDCP1, CDV3, CENPB, CHCHD2, CHD4, CKB, CLINT1, CLU, CNBP, CNN2, CNOT12, CORO7, CPT2, CTDSPL, CTNNA1, CTSA, CTSB, CTSD, CUL5, DAP3, DAZAP1, DBN1, DDX18, DDX27, DDX31, DDX42, DDX50, DECR1, DGAT1, DHX16, DHX30, DHX36, DSP, DYNC1LI1, ECH1, EEF1D, EIF3D, EIF3G, EIF4G2, EIF4H, EIF5, EIF5B, EMC3, EML2, EPB41L2, EPHA2, EPHX1, ERMP1, ESYT1, EWSR1, EXOSC10, F11R, F3, FERMT1, FLII, FNDC3B, FTH1, FUBP1, FXR1, G6PD, GAPVD1, GBE1, GBP2, GLB1, GNL1, GNL3, GOLGA2, GPC1, GPD1L, GSPT1, GSPT2, GTF2I, GTPBP4, H1-4, H1-5, HADH, HEXB, HIBADH, HIGD1A, HMGCL, HNRNPC, HNRNPM, HP1BP3, HSP90B1, HSPA9, HTATIP2, IDE, IDH1, IFIT3, IFNGR1, IGF2BP1, IGF2BP2, IGF2BP3, IGF2R, ITGA6, ITGB4, ITGB5, ITM2B, JPT1, JUP, KIF11, KIF2C, KTN1, LANCL1, LARP4, LARS1, LASP1, LDLR, LGALS3, LGALS3BP, LIG1, LPCAT3, MACROH2A1, MAP2K3, MAP7D1, MBOAT7, MCM4, MDC1, MGST3, MIA3, MRE11, MT-ND5, MTHFD1, MTRR, MYO6, NAMPT, NBN, NCKIPSD, NDFIP1, NDFIP2, NDRG1, NDUFA10, NDUFA13, NDUFA5, NDUFA8, NDUFA9, NDUFB11, NDUFB8, NDUFB9, NDUFS2, NDUFS3, NDUFS7, NDUFS8, NHERF1, NIBAN2, NLE1, NNMT, NOB1, NOC2L, NOLC1, NOP2, NQO2, NSFL1C, NSUN2, NUFIP2, NUP205, NUP210, OASL, OAT, OR2T4, OR2T5, PABPC1, PABPC4, PAICS, PAK2, PARP9, PC, PCBP1, PDIA6, PES1, PIN4, PIR, PKN2, PKP3, PLS1, PMM2, POLRMT, POMP, POP1, PPA2, PPAN, PPFIBP1, PPM1G, PPP1R10, PPP4R1, PPT1, PRDX3, PRKAR1A, PRPF3, PRXL2A, PTDSS2, PXN, RAB3GAP1, RANBP2, RAVER1, RBM12, RBM14, RBM19, RBMX, RCN1, RDX, RIGI, RMDN3, RPL21, RPS8, RRBP1, RRM1, RRM2, RRP1, RRP1B, RRP8, RRS1, S100A4, S100P, SDC1, SDC4, SDCBP, SDHA, SDHB, SEC23IP, SERPINB1, SERPINB6, SF3B2, SHMT2, SKP1, SLC12A3, SLC19A1, SLC38A2, SLC4A1AP, SLC4A2, SLC7A1, SMARCC1, SMG8, SNCG, SNW1, SPAG9, SPCS2, SQSTM1, SRRM2, SSR1, SSRP1, SULT1A1, SULT1A2, SUPT5H, SYPL1, TALDO1, TARDBP, TBCD, TECR, TGM2, TIMMDC1, TK1, TKT, TMED4, TMEM127, TMEM205, TMEM214, TMPO, TMT1A, TOR1AIP1, TPD52, TPR, TPRG1L, TRIM16, TRIM47, TST, TUBA4B, TUBB, TUBB2A, TUBB4B, TXLNA, UAP1, UBA2, UBAP2L, UGCG, UGGT1, UPF1, UPP1, UQCRB, UQCRC1, UQCRC2, UQCRFS1, USP10, UTP14A, UTP20, VASP, VPS51, WDR11, WDR43, XPO5, XRN2, ZC3HAV1, ZDHHC5, ZYX

Column: 1471-2091-13-25-S2.xls-Sheet1-Table_S2_Ingenuity_Pathways_analysis
Caption: networks with each network containing 11 or more “focus” members (Figure 5A, Additional file **2**)  Additional file 2Table S2. Ingenuity Pathways analysis  Click here for file
Genes (417): AATF, ABCB6, ABCG2, ACADVL, ACAT1, ACLY, ADNP, AGO2, AGR2, AGTR1, AHNAK, AHR, AHSA1, AIFM1, AKR1B1, AKR1C3, ALDH2, ALOX15, ALPI, ALYREF, ANXA6, APLP2, APOL6, APP, AR, ARHGEF6, ARHGEF7, ARID1A, ASB9, ASCL2, ASNS, ATF4, ATP5F1A, ATP5F1B, ATXN10, ATXN2L, BAG3, BCAR1, BCL2L1, BCL6, BIRC5, BMI1, BNIP3, BRCA1, BRD2, BST2, BTG2, BTRC, C1QBP, CALD1, CAPG, CAPN2, CASP2, CASP3, CAST, CAT, CAVIN1, CCAR2, CCL5, CCNA2, CCNB1, CCNC, CCND1, CCNK, CCR5, CCT2, CCT3, CD2AP, CD55, CDC5L, CDCP1, CDK1, CDK3, CDKN1A, CEBPA, CEBPD, CENPB, CHD4, CHI3L1, CHMP4C, CKB, CLINT1, CLU, CNBP, CNN2, COL18A1, CPT2, CRKL, CTDSPL, CTNNA1, CTNNB1, CTSA, CTSB, CTSD, CUL5, CXCR4, DAP3, DAPK1, DCP1A, DDX50, DECR1, DGAT1, DHX16, DHX30, DHX36, DSP, E2F1, EEF1A1, EGFR, EHMT2, EIF3A, EIF3G, EIF4E, EIF4EBP1, EIF4G1, EIF4G2, EIF5B, ELAVL1, ELOB, ELOC, EP300, EPB41L2, EPHA2, EPHX1, EPOR, ERBB2, ESR1, ETS1, EWSR1, EXOSC10, EXOSC2, EXOSC4, EXOSC9, F11R, F3, FANCC, FBL, FCGR1A, FERMT1, FGF2, FH, FKBP5, FLII, FOXA2, FOXM1, FUBP1, FXR1, G3BP1, G3BP2, G6PD, GAPVD1, GBE1, GBP1, GJA1, GLB1, GNL3, GOLGA2, GPC1, GRN, GSPT1, GTF2I, GTPBP4, H1-4, H1-5, HBB, HDAC2, HEXB, HGF, HIF1A, HNF1A, HNRNPC, HNRNPK, HNRNPM, HNRNPU, HSP90B1, HSPA9, HSPB8, HTATIP2, ID1, IDE, IFI6, IFIT3, IFNGR1, IFNGR2, IGF2BP1, IGF2BP2, IGF2BP3, IGF2R, IKBKB, IKBKE, IL17A, IL1B, INS, IQGAP1, IRF4, IRS2, ITGA6, ITGB4, ITGB5, ITM2B, JPT1, JUN, JUP, KDM5B, KDM6A, KIF11, KIF2C, KLK2, KTN1, LARS1, LASP1, LDLR, LGALS3, LGALS3BP, LIG1, LILRA4, LIMA1, LMNA, LMO7, LRPPRC, MACROH2A1, MAGEA1, MAP1LC3B, MAP2K3, MAP3K3, MAP7, MAP7D1, MAPK1, MCL1, MCM4, MDC1, MIA3, MKNK1, MMP2, MRE11, MTA1, MTHFD1, MTOR, MXI1, MYBL2, MYC, MYO6, NAMPT, NANOG, NBN, NCKIPSD, NCLN, NCOA4, NCOA6, NDFIP1, NDFIP2, NDRG1, NDUFA13, NDUFA8, NDUFA9, NDUFB8, NDUFS3, NDUFS7, NDUFS8, NFE2L2, NFKB1, NFKBIE, NHERF1, NNMT, NOC2L, NOP2, NQO1, NQO2, NR3C1, NSFL1C, NSUN2, NUBPL, OASL, OAT, OGFOD1, PABPC1, PABPC4, PAK1, PAK2, PARP1, PARP9, PAWR, PAXIP1, PCBP1, PDCD6IP, PDIA3, PEG10, PES1, PHKA2, PIR, PKN2, PLAUR, PLK1, PLS1, POMP, PPIH, PPT1, PRDX3, PRKAR1A, PRKAR2B, PRKCA, PRKN, PRMT1, PRPF3, PRRC2C, PRXL2A, PTGES, PTGS1, PTPN1, PVR, PXN, RACK1, RAVER1, RBBP5, RBMX, RDX, RIGI, RPL21, RPS6KB1, RPS8, RRM1, RRM2, RRP1B, RTN4, S100A4, S100A8, S100P, SAFB, SATB1, SBDS, SDC4, SDCBP, SEC23IP, SEPTIN9, SERPINA1, SERPINB1, SERPINB6, SERPINE1, SF3B2, SHMT2, SLC19A1, SLC38A2, SLC7A1, SLC7A2, SMAD1, SMARCA4, SMARCC1, SMARCC2, SMARCE1, SMC1A, SMPD1, SMYD3, SNCG, SNW1, SPAG9, SPDEF, SPRY2, SQSTM1, SREBF1, SRRM2, SSRP1, STAT3, SUN2, SUPT5H, SUZ12, SYPL1, TAB1, TALDO1, TARDBP, TCF7L2, TGM2, THRA, TK1, TKT, TMPO, TNF, TNFAIP2, TNFSF10, TNFSF13, TP73, TPD52, TRIM16, TSG101, TUBA1A, TUBB, TUBB2A, TUBB4A, TUBB4B, TXLNA, UBAP2L, UGCG, UPF1, UPP1, UQCRC1, UQCRC2, UQCRFS1, USF1, USP10, UTP14A, VASP, VCL, VCP, VHL, VIM, WDR5, WRN, XPO5, XRCC5, XRCC6, XRN2, YWHAB, YWHAE, YWHAG, YWHAZ, ZC3HAV1, ZNF143, ZYX
